Source: Rummagene, which extracts columns of genes from supplementary tables. Genes are given as human symbols even where the study used another organism, and not in the table's order.

Genes (13): NAV3, SLC24A3, OPCML, RAB31, CRAMP1, PML, PEBP4, ESR2, SORBS2, TRHDE, SPATA21, RGS6, RNF217
Column: 1471-2105-14-58.nxml--Gene_name
Caption: data set with n=119. Using α=0.01, we select J=1122 candidate SNPs, among which 444 (**3**)  List of 24 SNPs selected by the proposed method from the whole data set of 119 samples, their MaxTest p-values, genetic models, the number of times selected by prediction models fitted during the LOOCV procedureLOC644649, CDH8, LOC729159PLA2G4A, FAM5CHELT, SLC25A4CRAMP1LLOC440970,CADM2MIR4307,NOVA1OPCMLNAV3RAB31SORBS2GJD2,ACTC1SLC24A3RGS6RNF217ESR2PMLPEBP4SPATA21MED13,TBC1D3P2TRHDESCN7A,XIRP2

Paper: PMC3651372
